Paper: PMC10616508
Source: Rummagene, which extracts columns of genes from supplementary tables. Genes are given as human symbols even where the study used another organism, and not in the table's order.

Column: JCB_202206133.nxml-Table_2-Function
Genes (15): ACTG1, ENO1, MPRIP, MYH9, MYL6, MYL9, PGAM1, PGAM2, PGK1, PKM, RHOA, ROCK1, ROCK2, TPI1, TRIO
